Paper: PMC1805687
Gene lists read by software from the paper's tables and supplementary files (Rummagene). Names were converted to human gene symbols, whatever the organism studied; row order is not kept.

Column: pone.0000286.s005.xls-YRIvsEAS-Unnamed_12
Caption: Among regions with strong signatures of selection (Table 2 and **Data S1**)  Candidate regions of selective sweeps causing fixation(0.37 MB XLS)  Click here for additional data file
Genes (15): ARPC1B ATP2B2 ATP8A1 CCL25 EGFR GATB GPRC5D H3-3B HCN1 MCC MET PITPNA RAB8A SNU13 VPS13B

Column: pone.0000286.s005.xls-YRIvsCEU-Unnamed_12
Caption: Among regions with strong signatures of selection (Table 2 and **Data S1**)  Candidate regions of selective sweeps causing fixation(0.37 MB XLS)  Click here for additional data file
Genes (18): ANKS1A CADM3 CPT2 EPB41L4B FAM135A GATB GNA14 GRM8 LSM2 NRCAM PALM2AKAP2 PRKAR2B RAF1 RBFOX1 SCARA3 SIPA1L1 SMNDC1 TENM4

Column: pone.0000286.s005.xls-YRIvsCEU-Unnamed_14
Caption: Among regions with strong signatures of selection (Table 2 and **Data S1**)  Candidate regions of selective sweeps causing fixation(0.37 MB XLS)  Click here for additional data file
Genes (5): GHRHR GRM8 HSPA1L PALM2AKAP2 SLC26A4

Column: pone.0000286.s005.xls-EASvsYRI-Unnamed_12
Caption: Among regions with strong signatures of selection (Table 2 and **Data S1**)  Candidate regions of selective sweeps causing fixation(0.37 MB XLS)  Click here for additional data file
Genes (257): AATF ABCA12 ABCC11 ABL1 ACKR3 ACOT7 ADAM17 ADAM19 ADAP2 ADCY8 AFG2A AGPAT4 AHI1 ALMS1 ANO2 ANTXR2 AP5Z1 APC2 APOL2 APPBP2 ASAP2 ASB4 ASS1 ATP1A1 ATP8B4 BABAM2 BACE2 BCAS3 BCL2L1 BCL3 BLTP1 CACNA1I CACNG2 CADPS CAP2 CASP2 CBFB CD226 CD5 CDH12 CDH7 CDR2 CELF2 CELSR1 CEP162 CFLAR CHL1 CHN2 CITED2 CLCA4 CLK1 CNGA1 CNIH4 CNTN6 CNTNAP2 COL11A1 COL22A1 COL25A1 COPG2 COPS8 COTL1 CREB5 CSMD1 CSNK1D CTDSPL CTTNBP2 CUX1 CUX2 DAPK2 DGKI DLG2 DLGAP3 DMRT1 DMXL1 DNAJC1 DOCK10 DOCK8 DOK5 DPP6 DPYD DST DTNA E2F3 EDAR EEA1 EFNA2 EFNA5 EGFR EHMT1 ELAVL4 ELMO1 ENAM ENPP6 EPB41L4A EPHB1 EPHB6 EPS15 ERBB4 ERN1 EXOC6B EXOSC4 FAIM FAM168A FBXW11 FEM1B FN1 FOXP1 GATA6 GFOD1 GLI2 GLMN GNA13 GORASP2 GPR12 GREB1L GTF2F2 GTSE1 HDAC9 HECW2 HM13 HMCN1 IGFBP2 IL4R ISM2 ITGAL ITGAM ITGB1BP1 JAKMIP1 KCNB2 KCNC1 KCND2 KCNN3 LACRT LAMA2 LAMB4 LARGE1 LETM1 LGR5 LMNA LMO1 LRBA MAGI1 MLLT10 MORC1 MRAP2 MRPL46 MRTFB MSH4 MSX2 MTA1 MTFR1 MYADM MYLK MYLK2 MYO16 MYO3B NCAM2 NCKAP1 NDFIP2 NGLY1 NMT2 NOTCH2 NPAS3 NTN1 NUBPL OLA1 OR3A2 ORC2 PAPPA2 PARD3B PARVA PCDH15 PCLAF PCSK2 PDE11A PF4 PIK3CB PILRA PIP4K2A PKP1 PLEKHA8 PMEPA1 POLG2 PPARA PPEF2 PPP2R2C PREP PRKAG2 PRKAG3 PRKCE PRNP PTK6 PTN PTPRB PTPRK RAB5IF RANBP2 RB1 RBBP5 RBM38 RCBTB2 RGS9 RIPK1 RNF14 ROBO1 ROR1 RSU1 RTTN RUNX1 RUNX1T1 RXFP1 SCRN1 SDR42E1 SERPINI1 SFMBT2 SFXN5 SLAMF9 SLC24A4 SLC26A11 SLC26A7 SLC6A15 SNRPN SORCS1 SPAG6 SPATS2 SPR STK32C SUGCT SYNGR1 TBC1D5 TBXAS1 TCF15 TCF7L2 TECPR2 THADA THAP5 TLK1 TNFRSF10A TNFRSF13B TNIP3 TPK1 TPPP3 TPTE2 TRADD TRPV5 TSC2 TSPO TTC14 TTYH2 UFM1 UHRF1 UNC13A VAV2 VEGFC WDR7 ZCCHC14 ZNF695

Column: pone.0000286.s005.xls-EASvsYRI-Unnamed_16
Caption: Among regions with strong signatures of selection (Table 2 and **Data S1**)  Candidate regions of selective sweeps causing fixation(0.37 MB XLS)  Click here for additional data file
Genes (26): BMI1 CELSR1 COX4I2 CRIP1 GJE1 HSD11B2 HSF4 LAMB4 MAP3K3 MPHOSPH8 NDRG3 NUTF2 OPLAH ORC2 PGA5 PIK3CB POLR2J2 SIAH1 SLC30A9 SOFU1 SUGCT TPTE2 TRAF7 TRPV6 WDR97 ZCWPW1

Column: pone.0000286.s005.xls-EASvsYRI-Unnamed_18
Caption: Among regions with strong signatures of selection (Table 2 and **Data S1**)  Candidate regions of selective sweeps causing fixation(0.37 MB XLS)  Click here for additional data file
Genes (13): ADAM17 ARPC1A ATP6V0D1 BCL2L1 KEL KIF5C NOL3 PKDREJ PSPC1 RAB26 RANBP10 SMURF2 SPAG6

Column: pone.0000286.s005.xls-EASvsCEU-Unnamed_12
Caption: Among regions with strong signatures of selection (Table 2 and **Data S1**)  Candidate regions of selective sweeps causing fixation(0.37 MB XLS)  Click here for additional data file
Genes (11): ABCC11 ADAM17 ADGRB3 BBX HIBADH MGAT3 PGR RETNLB TCF15 TEK TSPO

Column: pone.0000286.s005.xls-CEUvsYRI-Unnamed_12
Caption: Among regions with strong signatures of selection (Table 2 and **Data S1**)  Candidate regions of selective sweeps causing fixation(0.37 MB XLS)  Click here for additional data file
Genes (122): AATF ADAP2 ADGRV1 AHI1 AIF1L AIG1 ANP32A ANTXR1 APC2 APPBP2 ATP1A1 BLNK BMP2K BPHL BTLA CAB39 CACNA1B CACNA1C CD226 CDH2 CEP162 CTNND2 CXCL6 DACH1 DCTN4 DGKI DLG2 DLGAP5 DNTT DST DUOX2 EHMT1 ELAVL4 ENAM EPB41L3 EPS8 FOXP1 FRMD4B GATA6 GFOD1 GLI2 GRM1 GTPBP2 HDAC9 HEXA HIF1A HMCN1 IFI6 IFT122 INSR ITPR1 JAZF1 KCND2 KCNH7 KMT2C LAMB4 LRBA LRIG1 MAP4K3 MDC1 MECOM MFHAS1 MLLT3 MRAP2 MRPL46 MRPS28 MTA1 MTFR2 MYEF2 MYLK MYO1B MYOZ3 NFIB NR6A1 NRXN3 NUBPL P2RY2 PARD3B PDE7B PGBD2 PHF14 PILRA PLEK2 PLEKHA8 PPEF2 PPM1D PRB1 PRKAG3 PRKDC PTGFRN PTPRM PTPRO RAB11FIP2 RB1 RCBTB2 RFX3 RIPPLY2 RNF8 ROBO1 SCNN1D SCRN1 SFXN5 SLC24A5 SLC45A2 SLC4A5 SLC9A9 SNRPN SORCS1 SPAG6 SWAP70 SYT7 TDP1 TIAM1 TPK1 TTYH2 UFM1 UNC5D USP32 WWOX ZCCHC14 ZEB1 ZMYM6

Column: pone.0000286.s005.xls-CEUvsYRI-Unnamed_14
Caption: Among regions with strong signatures of selection (Table 2 and **Data S1**)  Candidate regions of selective sweeps causing fixation(0.37 MB XLS)  Click here for additional data file
Genes (20): ACAP3 AKR1D1 BCAS3 BMP2K CRIP2 CYB5R4 CYP3A4 HIPK2 MRPS11 MYEF2 NOD1 PAK1IP1 RGPD8 RHO RSPH9 SMIM3 TPD52 TRIM52 ZMYM6 ZNF510

Column: pone.0000286.s005.xls-CEUvsEAS-Unnamed_12
Caption: Among regions with strong signatures of selection (Table 2 and **Data S1**)  Candidate regions of selective sweeps causing fixation(0.37 MB XLS)  Click here for additional data file
Genes (5): MLLT3 MYEF2 RAB11FIP2 SLC24A5 SLC45A2
